Source: Rummagene, which extracts columns of genes from supplementary tables. Genes are given as human symbols even where the study used another organism, and not in the table's order.

Genes (8): ALK, BRCA1, FAT1, HNF1A, KDR, PTCH1, SDHA, SETBP1
Column: ol-28-06-14728.nxml-Table_I-Genes

Genes (10): BRCA1, EBF1, MET, NF2, NUMA1, RALGAPA1, ROBO2, SMYD4, UBR5, ZNF844
Column: ol-28-06-14728.nxml-Table_II-Genes

Paper: PMC11487496
